Paper: PMC10189429
Gene lists read by software from the paper's tables and supplementary files (Rummagene). Names were converted to human gene symbols, whatever the organism studied; row order is not kept.

Column: BTM2-8-e10475-s001.docx-0-Gene
Caption: TNF‐α (Affinity Biosciences, BF0170‐100) with 20 ng/ml to culture chondrocytes for 24 h (Figure **S1**)  Table S1: The specific primers used for different genes Table S2: NMR data Figure S1: Establishment of TNF‐α‐induced inflammatory model. Cell viability of the chondrocytes following incubation with different concentrations of TNF‐α (10, 20, and 30 ng/ml), measured by the CCK‐8 assay. (*p < 0.05, **p < 0.01, and ***p < 0.001). Figure S2: The 1H NMR analysis of 1.5% n‐HA. Figure S3: (A) Frequency sweeps of 0.5% n‐HA, 0.8% n‐HA, and 1% n‐HA. The storage (G′) and loss (G′′) modulus were measured under a constant strain of 1% and angular frequency ranging from 0.1 to 100 rad/s at 25°C. (B) Viscosity of 0.5%, 0.8%, 1% n‐HA and ARTZ as a function of shear rate. (C) The difference in the yield stress of 0.5%, 0.8%, 1% n‐HA and ARTZ. (D) The variation of tan δ with frequency for 0.5%, 0.8%, 1% n‐HA and ARTZ. Figure S4: The degradation test of 0.5% n‐HA, 0.8% n‐HA, and 1% n‐HA under peroxidation (n = 3)  Click here for additional data file
Genes (8): MMP3 ADAMTS5 PTGS2 COL2A1 IL17A SOD1 MMP13 IL6
